Paper: PMC9124406
Source: Rummagene, which extracts columns of genes from supplementary tables. Genes are given as human symbols even where the study used another organism, and not in the table's order.

Column: 12920_2022_Article_1268.nxml--Genes
Caption: the stage 1. Seventeen CNVs showed nominal association with asthma (P < 0.05) (Table **2**)  Association of copy number variants with risk of asthma in UK BiobankORCROCCNBPF26/PPIAL4A/RNVU1-19CHROMR/PRKRAGTF2H2/GTF2H2C/GTF2H2C_2/NAIPMATR3MUC22C4A/C4B/C4B_2/LOC110384692HLA-DQA1/HLA-DQB1/HLA-DQB1-AS1TAP2MUC5B/MUC5B-AS1MUC5BKRT77FBRSL1DHRS4ACSM2ASIGLEC11KIR gene region*
Genes (10): ACSM2A, CROCC, DHRS4, FBRSL1, KRT77, MATR3, MUC22, MUC5B, SIGLEC11, TAP2
